Source: Rummagene, which extracts columns of genes from supplementary tables. Genes are given as human symbols even where the study used another organism, and not in the table's order.

Genes (5): AKT1 ERBB2 VEGFA CTLA4 KDR
Column: bmed-15-01-013.nxml-Table_1-Targeted_Pathway

Paper: PMC11959987
